Source: Rummagene, which extracts columns of genes from supplementary tables. Genes are given as human symbols even where the study used another organism, and not in the table's order.

Genes (451): A1CF, ABCA13, ABCA9, ABCB5, ABCG8, ACER3, ACOT7, ACOXL, ACSF3, ACTRT2, ADGRG2, ADIPOR1, ADORA1, AGAP6, AGBL4, AJAP1, ANKMY1, ARB2A, ARHGDIG, ARHGEF16, ARL8A, ARMC9, ARMH3, ASAH2, ASAH2B, ASPN, ASXL1, ATP6V1E2, ATPAF1, ATRNL1, ATXN7L1, AUH, B3GALT1, BAD, BARX1, BCAP29, BCAT1, BEND5, BICD2, BTF3L4, C1orf174, C1orf185, CA6, CACNA1B, CACNB1, CALML6, CAMTA1, CAP2, CARD19, CBLL1, CCDC149, CCDC27, CCDC68, CCDC71L, CCDC73, CCSER1, CDCA7L, CDHR3, CDK11A, CDK11B, CDK20, CDKN2C, CENPP, CEP104, CERS6, CFAP20DC, CFAP74, CHD5, CHID1, CHN1, CIMAP2, CISD1, CKS2, CLASP1, CLN8, CMPK1, COBLL1, COG5, COL25A1, CPNE4, CRMP1, CSRNP3, CSTF2T, CTH, CUX1, CYB5R1, CYP4A11, CYP4A22, CYP4B1, CYP4X1, CYP4Z1, DDX3X, DESI1, DFFB, DIRAS2, DKK1, DLC1, DLD, DMBX1, DMRTA2, DNAAF9, DNAH10, DNAJB9, DNAJC11, DNAJC2, DNM3, DOCK3, DPP4, DPP6, DPYSL2, DRC8, DUS4L, ECM2, EFCAB10, EFCAB14, EFHB, EIF4E, ELAVL4, EMP2, ENO1, EP300, EPS15, ERRFI1, ESPN, EVC, EXOC4, FAAH, FAAP20, FAF1, FAM120A, FAM120AOS, FAP, FBP2, FGD3, FHIT, FHOD3, FIGN, FMN1, FOXD2, FOXE3, FREM1, FSTL5, GABRD, GADD45G, GALNT3, GCA, GCG, GDPD4, GDPD5, GFOD1, GLYAT, GNB1, GOLGB1, GOLM1, GPR137, GPR153, GPR22, GPR37L1, GRAMD2B, GRB14, GSG1L, HBG2, HBP1, HES2, HES3, HES5, HMGB1, HNF4G, HS1BP3, HTR7, IARS1, ICMT, IFIH1, IGF2BP3, IGSF23, IPMK, IPPK, IQSEC2, ITGB6, JAZF1, KCNAB2, KCNH7, KCNMA1, KCNT2, KDM5B, KIAA1217, KIF21A, KLHL12, KLHL20, KLHL21, KMT2E, KNCN, KTI12, LAMB1, LAMB4, LGR6, LHFPL3, LRP2BP, LRP8, LRRC41, LRRC47, LRRC69, LURAP1, LUZP4, LY75, LY75-CD302, MAP3K20, MASP1, MAST2, MBL2, MBNL1, MCUB, MDGA2, MEGF6, MGAT5, MIB2, MICAL3, MKLN1, MKNK1, MMEL1, MMP23B, MOB3C, MORN1, MOSMO, MTO1, MUC17, MYOCD, MYOG, NAA60, NADK, NAMPT, NCAN, NEDD9, NEO1, NFIL3, NIN, NINJ1, NOL8, NOL9, NPHP4, NRCAM, NRDC, NSD1, NSUN4, NUTF2, NUTM2F, NXNL2, OGN, OMD, OPRD1, ORC5, OSBPL9, OXR1, PANK4, PARG, PARK7, PCDH15, PDE3B, PDE4B, PDZK1IP1, PER3, PEX10, PGPEP1, PGPEP1L, PHF12, PHF13, PHF2, PI4K2B, PIGC, PIK3CG, PIK3R3, PKD2L2, PLA2R1, PLCH2, PLEKHA2, PLEKHG5, PMPCB, PNMA1, PNPLA8, POMGNT1, PPFIA4, PPP1R12B, PPP1R14C, PPP1R9A, PPP2R3A, PPP3CA, PPP4R2, PRDM16, PRKAR2B, PRKCZ, PRKG1, PRXL2B, PSMC2, PSMD14, PTGES, PTPDC1, PTPN7, PUS7, PUS7L, R3HDM1, RAB3B, RABGAP1L, RABIF, RAD54L, RBMS1, RELN, RER1, RERE, RFT1, RGS11, RINT1, RIPOR3, RNF11, RNF130, RNF169, RNF207, ROR2, RPL22, RRP12, RSPH1, RUNX1, RYR2, S1PR3, SANBR, SCN1A, SCN2A, SCN3A, SCN7A, SCN9A, SECISBP2, SEMA4D, SEZ6L, SGF29, SGMS1, SHC3, SHROOM3, SKI, SLC16A2, SLC22A24, SLC26A3, SLC26A4, SLC26A5, SLC35E2B, SLC38A11, SLC45A1, SLC47A1, SLC4A10, SLC5A9, SLC71A2, SMIM1, SMYD3, SNX25, SNX30, SORCS2, SPATA31E1, SPATA6, SPIN1, SPPL2A, SPRYD7, SPTLC1, SRPK2, SSH2, ST13, STIL, STK39, STT3B, SUPT3H, SUSD3, SYDE2, SYK, SYPL1, SYT2, TAL1, TAMM41, TANK, TAS1R1, TBC1D16, TBR1, TENM2, TEX10, TEX38, TFAM, TGFBRAP1, THAP3, THAP5, TIMM23B, TMEM132E, TMEM183A, TMEM52, TMEM63A, TNFRSF14, TNFRSF25, TNFRSF9, TNS3, TP73, TPO, TPRG1L, TRABD2B, TRIOBP, TRPC5, TSGA10, TSPAN1, TTC21B, TTC34, TTC39A, TXNDC12, UBAP2, UBE2D1, UBE2T, UBR1, UGT1A1, UGT1A10, UGT1A6, UGT1A7, UGT1A9, UQCRH, UTS2, VAMP3, VWA2, WASHC2A, WDPCP, WNK2, WRAP73, XIRP2, XRRA1, ZBTB48, ZCCHC2, ZFP14, ZFYVE9, ZNF100, ZNF169, ZNF208, ZNF257, ZNF429, ZNF43, ZNF430, ZNF431, ZNF484, ZNF493, ZNF565, ZNF568, ZNF66, ZNF676, ZNF708, ZNF714, ZNF729, ZNF738, ZNF85, ZNF875, ZSWIM5, ZWINT
Column: 41419_2022_4627_MOESM8_ESM.xlsx-S-table4-up_FaDu_DDP_vs_FaDu-gene_id
Caption: devised to yield products across junctions of 4 detected circular DNA structures (Supplementary Table **11**)  Supplementary Table 1-11

Genes (456): A1CF, ABCA13, ABCA9, ABCB5, ABCG8, ACACA, ACER3, ACOT7, ACOXL, ACSF3, ACTRT2, ADGRG2, ADIPOR1, ADORA1, AGAP4, AGAP6, AGBL4, AJAP1, ANKMY1, ARB2A, ARHGDIG, ARHGEF16, ARL8A, ARMC9, ARMH3, ASAH2, ASAH2B, ASPN, ASXL1, ATP6V1E2, ATPAF1, ATRNL1, ATXN7L1, AUH, B3GALT1, BAD, BARX1, BCAP29, BCAT1, BEND5, BICD2, BTF3L4, C1orf174, C1orf185, CA6, CACNA1B, CACNB1, CALML6, CAMTA1, CAP2, CARD19, CBLL1, CCDC149, CCDC27, CCDC68, CCDC71L, CCDC73, CCSER1, CDCA7L, CDHR3, CDK11A, CDK11B, CDK20, CDKN2C, CENPP, CEP104, CERS6, CFAP20DC, CFAP74, CHD5, CHID1, CHN1, CIMAP2, CISD1, CKS2, CLASP1, CLN8, CMPK1, COBLL1, COG5, COL25A1, CPNE4, CRMP1, CSRNP3, CSTF2T, CTH, CUX1, CYB5R1, CYP4A11, CYP4A22, CYP4B1, CYP4X1, CYP4Z1, DDX3X, DESI1, DFFB, DIRAS2, DKK1, DLC1, DLD, DMBX1, DMRTA2, DNAAF9, DNAH10, DNAJB9, DNAJC11, DNAJC2, DNM3, DOCK3, DPP4, DPP6, DPYSL2, DRC8, DUS4L, ECM2, EFCAB10, EFCAB14, EFHB, EIF4E, ELAVL4, EMP2, ENO1, EP300, EPS15, ERRFI1, ESPN, EVC, EXOC4, FAAH, FAAP20, FAF1, FAM120A, FAM120AOS, FAP, FBP2, FGD3, FHIT, FHOD3, FIGN, FMN1, FOXD2, FOXE3, FREM1, FSTL5, GABRD, GADD45G, GALNT3, GCA, GCG, GDPD4, GDPD5, GFOD1, GLYAT, GNB1, GOLGB1, GOLM1, GPR137, GPR153, GPR22, GPR37L1, GRAMD2B, GRB14, GSG1L, HBG2, HBP1, HES2, HES3, HES5, HMGB1, HNF4G, HS1BP3, HTR7, IARS1, ICMT, IFIH1, IGF2BP3, IGSF23, IPMK, IPPK, IQSEC2, ITGB6, JAZF1, KCNAB2, KCNH7, KCNMA1, KCNT2, KDM5B, KIAA1217, KIF21A, KLHL12, KLHL20, KLHL21, KMT2E, KNCN, KTI12, LAMB1, LAMB4, LGR6, LHFPL3, LRP2BP, LRP8, LRRC41, LRRC47, LRRC69, LURAP1, LUZP4, LY75, LY75-CD302, MAP3K20, MASP1, MAST2, MBL2, MBNL1, MCUB, MDGA2, MEGF6, MGAT5, MIB2, MICAL3, MKLN1, MKNK1, MMEL1, MMP23B, MOB3C, MORN1, MOSMO, MSMB, MTO1, MUC17, MYOCD, MYOG, NAA60, NADK, NAMPT, NCAN, NCOA4, NEDD9, NEO1, NFIL3, NIN, NINJ1, NOL12, NOL8, NOL9, NPHP4, NRCAM, NRDC, NSD1, NSUN4, NUTF2, NUTM2F, NXNL2, OGN, OMD, OPRD1, ORC5, OSBPL9, OXR1, PANK4, PARG, PARK7, PCDH15, PDE3B, PDE4B, PDZK1IP1, PER3, PEX10, PGPEP1, PGPEP1L, PHF12, PHF13, PHF2, PI4K2B, PIGC, PIK3CG, PIK3R3, PKD2L2, PLA2R1, PLCH2, PLEKHA2, PLEKHG5, PMPCB, PNMA1, PNPLA8, POMGNT1, PPFIA4, PPP1R12B, PPP1R14C, PPP1R9A, PPP2R3A, PPP3CA, PPP4R2, PRDM16, PRKAR2B, PRKCZ, PRKG1, PRXL2B, PSMC2, PSMD14, PTGES, PTPDC1, PTPN7, PUS7, PUS7L, R3HDM1, RAB3B, RABGAP1L, RABIF, RAD54L, RBMS1, RELN, RER1, RERE, RFT1, RGS11, RINT1, RIPOR3, RNF11, RNF130, RNF169, RNF207, ROR2, RPL22, RRP12, RSPH1, RUNX1, RYR2, S1PR3, SANBR, SCN1A, SCN2A, SCN3A, SCN7A, SCN9A, SECISBP2, SEMA4D, SEZ6L, SGF29, SGMS1, SHC3, SHROOM3, SKI, SLC16A2, SLC22A24, SLC26A3, SLC26A4, SLC26A5, SLC35E2B, SLC38A11, SLC45A1, SLC47A1, SLC4A10, SLC5A9, SLC71A2, SMIM1, SMYD3, SNX25, SNX30, SORCS2, SPATA31E1, SPATA6, SPIN1, SPPL2A, SPRYD7, SPTLC1, SRPK2, SSH2, ST13, STIL, STK39, STT3B, SUPT3H, SUSD3, SYDE2, SYK, SYPL1, SYT2, TAL1, TAMM41, TANK, TAS1R1, TBC1D16, TBR1, TENM2, TEX10, TEX38, TFAM, TGFBRAP1, THAP3, THAP5, TIMM23, TIMM23B, TMEM132E, TMEM183A, TMEM52, TMEM63A, TNFRSF14, TNFRSF25, TNFRSF9, TNS3, TP73, TPO, TPRG1L, TRABD2B, TRIOBP, TRPC5, TSGA10, TSPAN1, TTC21B, TTC34, TTC39A, TXNDC12, UBAP2, UBE2D1, UBE2T, UBR1, UGT1A10, UGT1A6, UGT1A7, UGT1A8, UGT1A9, UQCRH, UTS2, VAMP3, VWA2, WDPCP, WNK2, WRAP73, XIRP2, XRRA1, ZBTB48, ZCCHC2, ZFP14, ZFYVE9, ZNF100, ZNF169, ZNF208, ZNF257, ZNF429, ZNF43, ZNF430, ZNF431, ZNF484, ZNF493, ZNF565, ZNF568, ZNF66, ZNF676, ZNF708, ZNF714, ZNF729, ZNF738, ZNF85, ZNF875, ZSWIM5, ZWINT
Column: 41419_2022_4627_MOESM8_ESM.xlsx-S-table4-up_FaDu_DDP_vs_FaDu-gene_name
Caption: devised to yield products across junctions of 4 detected circular DNA structures (Supplementary Table **11**)  Supplementary Table 1-11

Genes (1097): A3GALT2, AARS1, ABCC1, ABCG2, ABHD12B, ABLIM1, ACD, ACER2, ACTL9, ADAMTS10, ADAMTS9, ADAMTSL1, ADCY7, ADCY9, ADGRB2, ADGRD2, ADGRV1, AFAP1L1, AGBL4, AGPS, AGRP, AGTPBP1, AK1, AK2, AK8, AKAP8L, AMPH, ANGPTL2, ANGPTL4, ANGPTL6, ANKHD1, ANKHD1-EIF4EBP3, ANKRD10, ANKRD18A, ANKRD63, ANLN, AOAH, AP1G1, APOBEC2, APOBEC4, APOH, AR, ARF6, ARHGAP10, ARMC9, ARMH4, ARPC5, ARPC5L, ARR3, ARSK, ARTN, ASB6, ASCC3, ASIP, ASPN, ATG4D, ATL1, ATP5IF1, ATP6V0D1, ATP8A2, ATXN1L, AUH, AUTS2, AWAT1, AWAT2, AZIN2, B3GNT9, BAHD1, BANK1, BASP1, BATF, BAZ2B, BBLN, BBS9, BCAP29, BDH2, BEAN1, BFSP2, BICD2, BMERB1, BMF, BMPER, BNC2, BRCA2, BSDC1, BTBD9, BUB1B, BYSL, C16orf86, C16orf96, C1orf21, C5, C6orf132, C8orf34, C9orf153, C9orf50, C9orf78, CA7, CABP1, CACNA1A, CACNA1E, CALB2, CALN1, CAMK1D, CAMK2D, CAMSAP3, CAMTA1, CAPN12, CARD11, CARD19, CARMIL2, CASR, CAST, CATSPERD, CAV2, CBFB, CBLL1, CCDC137, CCDC158, CCDC171, CCDC28B, CCDC32, CCDC91, CCDC92, CCDC9B, CCL25, CCNB3, CCND3, CD209, CD320, CDA, CDC37, CDC42BPB, CDH1, CDH11, CDH16, CDH3, CDH4, CDH5, CDK20, CDK9, CDKL1, CDKN2A, CDKN2B, CDKN2C, CDR2L, CDX4, CENPE, CENPP, CENPT, CEP112, CEP128, CEP89, CERCAM, CERS3, CERS4, CES2, CES3, CES4A, CFAP157, CFAP221, CHAT, CHD1, CHFR, CHIC1, CHKA, CHRNA4, CHRNB4, CHST14, CHST4, CHTF8, CIAO2B, CISD2, CITED1, CIZ1, CKLF, CKLF-CMTM1, CKS2, CLEC18A, CLEC18B, CLEC18C, CLEC4G, CLEC4M, CLMB, CLVS2, CMTM1, CMTM2, CMTM3, CMTM4, CMTR2, CNGA3, CNR2, CNTLN, CNTNAP2, CNTRL, COG4, COG5, COG8, COL16A1, COL5A3, COLGALT2, COQ4, CPNE4, CRAT, CRB2, CRX, CSGALNACT2, CSMD2, CTCF, CTRL, CTSL, CTXN1, CXCR3, CXorf65, CYB5B, DAAM2, DAB2IP, DAPK1, DCC, DCDC2B, DCUN1D1, DDB2, DDOST, DDX19A, DDX19B, DDX28, DECR2, DENND1A, DENND4C, DGAT2L6, DGKD, DHODH, DHX38, DHX57, DHX9, DIRAS2, DISP2, DLD, DLG3, DMAC2L, DMRTA1, DMRTC1B, DNAAF2, DNAH17, DNAH8, DNAJB9, DNM1, DNMT1, DOLK, DOLPP1, DORIP1, DPEP2, DPEP3, DPM2, DPP10, DPP6, DPP7, DPPA2, DPY19L1, DUS2, DUS4L, DYNC1LI2, DYNC2I2, E2F4, ECM2, EDA, EDA2R, EDC4, EDEM3, EEIG1, EEPD1, EFCAB13, EFNB1, EHMT1, EIF2AK4, EIF3G, EIF3I, EIF5, ELAVL1, ELL2, ELMO1, ELMO3, ENDOG, ENG, ENKD1, ENTPD8, EPB41, EPB42, EPDR1, ERAP1, ERAP2, ERBIN, ERCC6L, ERN1, ERVV-1, ERVV-2, ESM1, ESPNL, ESRP2, EVI5L, EXD3, EXOC3L1, EXOSC6, FA2H, FABP3, FAM120A, FAM120AOS, FAM161A, FAM167B, FAM174A, FAM174C, FAM177A1, FAM229A, FAM47C, FAM81B, FANCM, FARSB, FASTKD2, FAT3, FBN3, FBRSL1, FBXL12, FBXL7, FBXL8, FBXO34, FCER2, FCMR, FCSK, FDX2, FGD3, FHOD1, FKBP3, FKBP6, FNBP1, FNDC5, FOCAD, FOXO4, FOXP4, FPGS, FRMD4A, FRMD6, FRS3, FSIP1, FTCDNL1, GABRB3, GADD45G, GALNT17, GALNT9, GAPVD1, GARNL3, GAS1, GASK1A, GATAD2B, GCNA, GCSH, GDPD2, GFOD2, GFRA1, GJB1, GLE1, GLG1, GLO1, GLP1R, GLRX, GLT1D1, GLUL, GMEB1, GNAI3, GNG2, GOLGA1, GOLGA2, GOLGA3, GOLGA6L2, GOLM1, GPBP1, GPC6, GPR141, GPR150, GPR162, GPR176, GPR21, GPR22, GPR88, GREB1L, GSN, GTF2IRD1, GUCA1A, GUCA1B, HACD4, HADHA, HAS3, HAUS6, HCAR1, HCRTR1, HDAC1, HDAC8, HEPH, HERPUD2, HIVEP3, HLF, HMCN1, HMGB4, HNRNPM, HOOK3, HP, HPCA, HPR, HSD11B2, HSF4, HSPA5, HYDIN, IARS1, ICAM1, ICAM3, ICAM4, ICAM5, IER5, IER5L, IFNA1, IFNA10, IFNA13, IFNA14, IFNA16, IFNA17, IFNA2, IFNA21, IFNA4, IFNA5, IFNA6, IFNA7, IFNA8, IFNB1, IFNE, IFNW1, IGBP1, IL2RG, IL34, INMT, INPP4B, INPP5B, INSL6, IPPK, IQCC, ISCA1, IST1, ITGB1, ITGB1BP2, IVD, IVNS1ABP, KANK3, KCNB2, KCNK16, KCNK17, KCNK5, KCNMA1, KCTD15, KCTD19, KEAP1, KHDRBS1, KIAA1217, KIAA1614, KIF3B, KIF4A, KIF6, KLHDC1, KLHDC2, KLHL28, KLHL9, KNL1, KNSTRN, KPNA6, KREMEN1, KRT8, KYAT1, L2HGDH, L3MBTL4, LAMA2, LAMB1, LAMB4, LAMC1, LAMC2, LAPTM5, LARP4, LAS1L, LAT, LBP, LCAT, LCK, LCLAT1, LCN2, LHX2, LHX6, LIX1, LMX1B, LNPEP, LRFN2, LRMDA, LRR1, LRRC36, LRRC40, LRRC8A, LRRC8E, LRSAM1, MACF1, MANBA, MAP2K7, MAP4K5, MAPKAP1, MARCHF2, MARCKSL1, MARVELD3, MATCAP1, MATCAP2, MATN1, MBD3L1, MBD5, MCC, MCEMP1, MDFI, MDGA2, MECR, MED12, MED18, MED20, MEGF11, MGAT2, MIGA2, MIS18BP1, MKLN1, MLIP, MLKL, MLLT3, MOCS1, MORC3, MORN5, MR1, MRAP2, MRPL28, MRPL4, MRPS10, MRRF, MSN, MT1H, MTAP, MTSS2, MUC16, MVB12B, MXRA5, MYO1F, NAA35, NAE1, NAIF1, NALF2, NAP1L2, NCAPH, NCF2, NCR2, NDUFA7, NDUFA8, NEK6, NEK9, NEMF, NFAT5, NFATC3, NFIC, NFIL3, NFKB1, NFYA, NHSL2, NHSL3, NIBAN1, NIBAN2, NID2, NIN, NINJ1, NIP7, NISCH, NKAIN1, NKAIN3, NKD1, NLGN1, NLGN3, NLRP12, NME4, NME8, NMNAT2, NOB1, NOL3, NOL8, NONO, NOS1AP, NPHP1, NPIPB15, NPL, NPSR1, NQO1, NR5A1, NR6A1, NRCAM, NRF1, NRN1L, NRXN1, NSUN5, NSUN6, NTMT1, NUP188, NUTF2, NXNL2, OARD1, ODF2, ODR4, OGN, OGT, OLFM2, OLFML2A, OMD, OPHN1, OPRD1, OR1J1, OR1J2, OR1J4, OR1K1, OR1L1, OR1L3, OR1L4, OR1L6, OR1L8, OR1M1, OR1N1, OR1N2, OR1Q1, OR2Z1, OR5C1, OR7D2, OR7D4, OR7E24, OR7G1, OR7G2, OR7G3, ORC5, OSBPL1A, OTOF, OTUD6A, P2RY11, P2RY4, PABPC1L2A, PABPC1L2B, PARD3B, PARD6A, PBX3, PCBP3, PCCA, PCDH9, PCMT1, PCNT, PCP2, PCSK1, PDC, PDCD1LG2, PDCL, PDE4A, PDF, PDP2, PDPR, PDZD11, PEAK1, PEF1, PES1, PET100, PEX5L, PGAP6, PGC, PHACTR1, PHACTR4, PHAF1, PHC2, PHC3, PHF2, PHGR1, PHKA1, PHLPP2, PHYHD1, PIGX, PIN1, PIN4, PIP5KL1, PJA1, PKD1, PKN3, PLA2G15, PLA2G4A, PLA2G5, PLCB2, PLEKHG4, PLEKHJ1, PLIN2, PLXDC1, PMFBP1, PNOC, PNPLA8, POLE2, POLR2M, POM121, PPAN, PPAN-P2RY11, PPP2R5E, PPP3CB, PPP6C, PRAM1, PRELID3A, PRG4, PRKCA, PRMT7, PRPF39, PRR36, PRRC2A, PRRX2, PSIP1, PSKH1, PSMB10, PSMB7, PSMD7, PTGES, PTGES2, PTGS1, PTGS2, PTK6, PTP4A2, PTPA, PTPN1, PTPRU, PTRH1, PUM1, PYGL, PZP, RAB11B, RAB14, RAB36, RAB41, RAB42, RABEPK, RABGAP1, RAD51, RALGPS1, RANBP10, RASGRP1, RAVER1, RBBP4, RBM12B, RBM18, RC3H2, RCAN3, RCBTB1, RCC1, RDH8, RETN, RFESD, RFWD3, RGL1, RGMB, RGS16, RGS22, RGS8, RGSL1, RHOBTB3, RIOK2, RIPOR1, RIPOR3, RMDN3, RNASEL, RNF19B, RNF2, ROR2, RP9, RPH3AL, RPL10L, RPL12, RPL35, RPL36AL, RPL6, RPRD1B, RPS28, RPS29, RPS4X, RPS6, RPS6KA2, RPUSD2, RRAD, RRAGA, RRM1, RSU1, RTL5, RTRAF, RXRA, S100PBP, S1PR2, S1PR3, S1PR5, SAV1, SAXO1, SAYSD1, SBDS, SCAI, SCAPER, SDC3, SEC14L1, SEC22A, SECISBP2, SEMA4D, SEMA5B, SEPTIN7, SERINC2, SERINC5, SESN2, SET, SF3B3, SFRP1, SFRP4, SFSWAP, SFT2D1, SFXN1, SH2D3C, SH3GL2, SH3GLB2, SHC3, SHCBP1L, SHFL, SKIC3, SLC12A4, SLC15A1, SLC16A5, SLC1A7, SLC22A4, SLC24A2, SLC25A25, SLC26A3, SLC26A4, SLC27A2, SLC27A4, SLC27A6, SLC2A8, SLC39A8, SLC71A2, SLC7A3, SLC7A6, SLC7A6OS, SLC9A5, SLC9B1, SLC9B2, SMG7, SMPD3, SNAPC2, SNAPC3, SNAPC4, SNRNP40, SNTB2, SNX12, SNX33, SOS2, SPATA31E1, SPATA9, SPIN1, SPOCD1, SPOUT1, SPRED1, SPTAN1, SPTBN4, SPTLC1, SRP14, SRSF4, ST3GAL2, ST6GAL1, ST6GALNAC4, ST6GALNAC6, ST8SIA1, ST8SIA4, STARD3NL, STARD8, STOM, STRBP, STRC, STX12, STX6, STXBP1, STXBP2, SUMF1, SUSD3, SWAP70, SWI5, SWT1, SYAP1, SYDE2, SYK, SYN1, SYNC, SYNPO2, SYT17, TACR3, TAF1, TAF12, TAF8, TANGO6, TAT, TBC1D13, TBC1D22A, TBC1D8, TBX20, TEDDM1, TELO2, TENT5D, TERB1, TERF2, TESC, TEX11, TFEB, TFRC, TGFBR3L, THAP11, THAP5, THBS1, TIMM44, TINAGL1, TK2, TMCO5A, TMED3, TMED6, TMEM156, TMEM170B, TMEM179, TMEM200B, TMEM208, TMEM234, TMEM248, TMEM260, TMEM39B, TMEM54, TMEM62, TMX1, TNS3, TOGARAM1, TOMM6, TOR1A, TOR1B, TOR2A, TPPP3, TPR, TPRX2, TRADD, TRAPPC5, TREM1, TREM2, TREML1, TREML2, TREML4, TRIM50, TRIM62, TRIM74, TRIM9, TRMT1L, TRMU, TRNAU1AP, TRPC4AP, TRUB2, TSEN15, TSHZ2, TSLIG1, TSLIG3B, TSNAXIP1, TSPO2, TSSK3, TTC16, TTC39B, TTLL11, TUT7, TXLNA, TXNL4B, TYK2, TYW1, U2SURP, UBE2D3, UBL5, UBXN4, UNC5C, UNC5CL, UPP1, UQCC1, URM1, USP20, USP25, USP49, UTP4, VAC14, VAV2, VCPKMT, VN1R2, VN1R4, VPS41, VPS4A, VPS8, VSIG4, WDR38, WDR70, WDTC1, WIF1, WIPF1, WNK2, WWOX, WWP2, XAB2, XIRP2, XPR1, XRCC6, XXYLT1, YARS1, YEATS2, YIPF6, YTHDF2, ZBTB26, ZBTB34, ZBTB43, ZBTB6, ZBTB8A, ZBTB8B, ZC3H12B, ZCCHC17, ZDHHC1, ZDHHC12, ZER1, ZFAND3, ZFHX3, ZFP90, ZGLP1, ZKSCAN2, ZMYM2, ZMYM3, ZNF100, ZNF121, ZNF135, ZNF160, ZNF177, ZNF19, ZNF23, ZNF253, ZNF266, ZNF28, ZNF317, ZNF320, ZNF347, ZNF362, ZNF414, ZNF415, ZNF426, ZNF429, ZNF43, ZNF430, ZNF431, ZNF468, ZNF483, ZNF484, ZNF486, ZNF493, ZNF525, ZNF558, ZNF559, ZNF559-ZNF177, ZNF560, ZNF561, ZNF562, ZNF600, ZNF610, ZNF611, ZNF626, ZNF648, ZNF66, ZNF665, ZNF675, ZNF677, ZNF682, ZNF699, ZNF701, ZNF708, ZNF714, ZNF737, ZNF738, ZNF765, ZNF79, ZNF808, ZNF816, ZNF816-ZNF321P, ZNF821, ZNF83, ZNF845, ZNF846, ZNF85, ZNF90, ZNF93, ZSCAN20
Column: 41419_2022_4627_MOESM8_ESM.xlsx-S-table4-down_FaDu_DDP_vs_FaDu-gene_id
Caption: devised to yield products across junctions of 4 detected circular DNA structures (Supplementary Table **11**)  Supplementary Table 1-11

Genes (1102): A3GALT2, AARS1, ABCC1, ABCG2, ABHD12B, ABLIM1, ACD, ACER2, ACTL9, ADAMTS10, ADAMTS9, ADAMTSL1, ADCY7, ADCY9, ADGRB2, ADGRD2, ADGRV1, AFAP1L1, AGBL4, AGPS, AGRP, AGTPBP1, AK1, AK2, AK8, AKAP8L, AMPH, ANGPTL2, ANGPTL4, ANGPTL6, ANKHD1, ANKHD1-EIF4EBP3, ANKRD10, ANKRD18A, ANKRD63, ANLN, AOAH, AP1G1, APOBEC2, APOBEC4, APOH, AR, ARF6, ARHGAP10, ARMC9, ARMH4, ARPC5, ARPC5L, ARR3, ARSK, ARTN, ASB6, ASCC3, ASIP, ASPN, ATG4D, ATL1, ATP5IF1, ATP6V0D1, ATP8A2, ATXN1L, AUH, AUTS2, AWAT1, AWAT2, B3GNT9, BAHD1, BANK1, BASP1, BATF, BAZ2B, BBLN, BBS9, BCAP29, BDH2, BEAN1, BFSP2, BICD2, BMERB1, BMF, BMPER, BNC2, BRCA2, BSDC1, BTBD9, BUB1B, BYSL, C16orf86, C16orf96, C1orf21, C5, C6orf132, C8orf34, C9orf153, C9orf50, C9orf78, CA7, CABP1, CACNA1A, CACNA1E, CALB2, CALN1, CAMK1D, CAMK2D, CAMSAP3, CAMTA1, CAPN12, CARD11, CARD19, CARMIL2, CASR, CAST, CATSPERD, CAV2, CBFB, CBLL1, CCDC137, CCDC158, CCDC171, CCDC28B, CCDC32, CCDC91, CCDC92, CCDC9B, CCL25, CCNB3, CCND3, CD209, CD320, CDA, CDC37, CDC42BPB, CDH1, CDH11, CDH16, CDH3, CDH4, CDH5, CDK20, CDK9, CDKL1, CDKN2A, CDKN2B, CDKN2C, CDR2L, CDX4, CENPE, CENPP, CENPT, CEP112, CEP128, CEP89, CERCAM, CERS3, CERS4, CES2, CES3, CES4A, CFAP157, CFAP221, CHAT, CHD1, CHFR, CHIC1, CHKA, CHRNA4, CHRNB4, CHST14, CHST4, CHTF8, CIAO2B, CISD2, CITED1, CIZ1, CKLF, CKLF-CMTM1, CKS2, CLEC18A, CLEC18B, CLEC18C, CLEC4G, CLEC4M, CLMB, CLVS2, CMTM1, CMTM2, CMTM3, CMTM4, CMTR2, CNGA3, CNR2, CNTLN, CNTNAP2, CNTRL, COG4, COG5, COG8, COL16A1, COL5A3, COLGALT2, COQ4, CPNE4, CRAT, CRB2, CRX, CSGALNACT2, CSMD2, CTCF, CTRL, CTSL, CTXN1, CXCR3, CXorf65, CYB5B, DAAM2, DAB2IP, DAPK1, DCC, DCDC2B, DCUN1D1, DDB2, DDOST, DDX19A, DDX19B, DDX28, DECR2, DENND1A, DENND4C, DGAT2L6, DGKD, DHODH, DHX38, DHX57, DHX9, DIRAS2, DISP2, DLD, DLG3, DMAC2L, DMRTA1, DMRTC1, DMRTC1B, DNAAF2, DNAH17, DNAH8, DNAJB9, DNM1, DNMT1, DOLK, DOLPP1, DORIP1, DPEP2, DPEP3, DPM2, DPP10, DPP6, DPP7, DPPA2, DPY19L1, DUS2, DUS4L, DYNC1LI2, DYNC2I2, E2F4, ECM2, EDA, EDA2R, EDC4, EDEM3, EEIG1, EEPD1, EFCAB13, EFNB1, EHMT1, EIF2AK4, EIF3G, EIF3I, EIF5, ELAVL1, ELL2, ELMO1, ELMO3, ENDOG, ENG, ENKD1, ENTPD8, EPB41, EPB42, EPDR1, ERAP1, ERAP2, ERBIN, ERCC6L, ERN1, ERVV-1, ERVV-2, ESM1, ESPNL, ESRP2, EVI5L, EXD3, EXOC3L1, EXOSC6, FA2H, FABP3, FAM120A, FAM120AOS, FAM156A, FAM161A, FAM167B, FAM174A, FAM174C, FAM177A1, FAM229A, FAM47C, FAM81B, FANCM, FARSB, FASTKD2, FAT3, FBN3, FBRSL1, FBXL12, FBXL7, FBXL8, FBXO34, FCER2, FCMR, FCSK, FDX2, FGD3, FHOD1, FKBP3, FKBP6, FNBP1, FNDC5, FOCAD, FOXO4, FOXP4, FPGS, FRMD4A, FRMD6, FRS3, FSIP1, FTCDNL1, GABRB3, GADD45G, GALNT17, GALNT9, GAPVD1, GARNL3, GAS1, GASK1A, GATAD2B, GCNA, GCSH, GDPD2, GFOD2, GFRA1, GGNBP2, GJB1, GLE1, GLG1, GLO1, GLP1R, GLRX, GLT1D1, GLUL, GMEB1, GNAI3, GNG2, GOLGA1, GOLGA2, GOLGA3, GOLGA6L2, GOLM1, GPBP1, GPC6, GPR141, GPR150, GPR162, GPR176, GPR21, GPR22, GPR88, GREB1L, GSN, GTF2IRD1, GUCA1A, GUCA1B, HACD4, HADHA, HAS3, HAUS6, HCAR1, HCRTR1, HDAC1, HDAC8, HEPH, HERPUD2, HIVEP3, HLF, HMCN1, HMGB4, HNRNPM, HOOK3, HP, HPCA, HPR, HSD11B2, HSF4, HSPA5, HYDIN, IARS1, ICAM1, ICAM3, ICAM4, ICAM5, IER5, IER5L, IFNA1, IFNA10, IFNA13, IFNA14, IFNA16, IFNA17, IFNA2, IFNA21, IFNA4, IFNA5, IFNA6, IFNA7, IFNA8, IFNB1, IFNE, IFNW1, IGBP1, IL2RG, IL34, INMT, INPP4B, INPP5B, INSL6, IPPK, IQCC, ISCA1, IST1, ITGB1, ITGB1BP2, IVD, IVNS1ABP, KANK3, KCNB2, KCNK16, KCNK17, KCNK5, KCNMA1, KCTD15, KCTD19, KEAP1, KHDRBS1, KIAA1217, KIAA1614, KIF3B, KIF4A, KIF6, KLHDC1, KLHDC2, KLHL28, KLHL9, KNL1, KNSTRN, KPNA6, KRABD1, KREMEN1, KRT8, KYAT1, L2HGDH, L3MBTL4, LAMA2, LAMB1, LAMB4, LAMC1, LAMC2, LAPTM5, LARP4, LAS1L, LAT, LBP, LCAT, LCK, LCLAT1, LCN2, LHX2, LHX6, LIX1, LMX1B, LNPEP, LRFN2, LRMDA, LRR1, LRRC36, LRRC40, LRRC8A, LRRC8E, LRSAM1, MACF1, MANBA, MAP2K7, MAP4K5, MAPKAP1, MARCHF2, MARCKSL1, MARVELD3, MATCAP1, MATCAP2, MATN1, MBD3L1, MBD5, MCC, MCEMP1, MDFI, MDGA2, MECR, MED12, MED18, MED20, MEGF11, MGAT2, MIGA2, MIS18BP1, MKLN1, MLIP, MLKL, MLLT3, MOCS1, MORC3, MORN5, MR1, MRAP2, MRPL28, MRPL4, MRPS10, MRRF, MSN, MT1H, MTAP, MTSS2, MUC16, MVB12B, MXRA5, MYO1F, NAA35, NAE1, NAIF1, NALF2, NAP1L2, NCAPH, NCF2, NCR2, NDUFA7, NDUFA8, NEK6, NEK9, NEMF, NFAT5, NFATC3, NFIC, NFIL3, NFKB1, NFYA, NHSL2, NHSL3, NIBAN1, NIBAN2, NID2, NIN, NINJ1, NIP7, NISCH, NKAIN1, NKAIN3, NKD1, NLGN1, NLGN3, NLRP12, NME4, NME8, NMNAT2, NOB1, NOL3, NOL8, NONO, NOS1AP, NPHP1, NPIPB15, NPL, NPSR1, NQO1, NR5A1, NR6A1, NRCAM, NRF1, NRN1L, NRXN1, NSUN5, NSUN6, NTMT1, NUP188, NUTF2, NXNL2, OARD1, ODF2, ODR4, OGN, OGT, OLFM2, OLFML2A, OMD, OPHN1, OPRD1, OR1B1, OR1J1, OR1J2, OR1J4, OR1K1, OR1L1, OR1L3, OR1L4, OR1L6, OR1L8, OR1M1, OR1N1, OR1N2, OR1Q1, OR2Z1, OR5C1, OR7D2, OR7D4, OR7E24, OR7G1, OR7G2, OR7G3, ORC5, OSBPL1A, OTOF, OTUD6A, P2RY11, P2RY4, PABPC1L2A, PABPC1L2B, PAK6, PARD3B, PARD6A, PBX3, PCBP3, PCCA, PCDH9, PCMT1, PCNT, PCP2, PCSK1, PDC, PDCD1LG2, PDCL, PDE4A, PDF, PDP2, PDPR, PDZD11, PEAK1, PEF1, PES1, PET100, PEX5L, PGAP6, PGC, PHACTR1, PHACTR4, PHAF1, PHC2, PHC3, PHF2, PHGR1, PHKA1, PHLPP2, PHYHD1, PIGX, PIN1, PIN4, PIP5KL1, PJA1, PKD1, PKN3, PLA2G15, PLA2G4A, PLA2G5, PLCB2, PLEKHG4, PLEKHJ1, PLIN2, PLXDC1, PMFBP1, PNOC, PNPLA8, POLE2, POLR2M, POM121, PPAN, PPAN-P2RY11, PPP2R5E, PPP3CB, PPP6C, PRAM1, PRELID3A, PRG4, PRICKLE4, PRKCA, PRMT7, PRPF39, PRRC2A, PRRX2, PSIP1, PSKH1, PSMB10, PSMB7, PSMD7, PTGES, PTGES2, PTGS1, PTGS2, PTK6, PTP4A2, PTPA, PTPN1, PTPRU, PTRH1, PUM1, PYGL, PZP, RAB11B, RAB14, RAB36, RAB41, RAB42, RABEPK, RABGAP1, RAD51, RALGPS1, RANBP10, RASGRP1, RAVER1, RBBP4, RBM12B, RBM18, RC3H2, RCAN3, RCBTB1, RCC1, RDH8, RETN, RFESD, RFWD3, RGL1, RGMB, RGS16, RGS22, RGS8, RGSL1, RHOBTB3, RIOK2, RIPOR1, RIPOR3, RMDN3, RNASEL, RNF19B, RNF2, ROR2, RP9, RPH3AL, RPL10L, RPL12, RPL35, RPL36AL, RPL6, RPRD1B, RPS28, RPS29, RPS4X, RPS6, RPS6KA2, RPUSD2, RRAD, RRAGA, RRM1, RSU1, RTL5, RTRAF, RXRA, S100PBP, S1PR2, S1PR3, S1PR5, SAV1, SAXO1, SAYSD1, SBDS, SCAI, SCAPER, SDC3, SEC14L1, SEC22A, SECISBP2, SEMA4D, SEMA5B, SEPTIN7, SERINC2, SERINC5, SESN2, SET, SF3B3, SFRP1, SFRP4, SFSWAP, SFT2D1, SFXN1, SH2D3C, SH3GL2, SH3GLB2, SHC3, SHCBP1L, SHFL, SKIC3, SLC12A4, SLC15A1, SLC16A5, SLC1A7, SLC22A4, SLC24A2, SLC25A25, SLC26A3, SLC26A4, SLC27A2, SLC27A4, SLC27A6, SLC2A8, SLC39A8, SLC71A2, SLC7A3, SLC7A6, SLC7A6OS, SLC9A5, SLC9B1, SLC9B2, SMG7, SMPD3, SNAPC2, SNAPC3, SNAPC4, SNRNP40, SNTB2, SNX12, SNX33, SOS2, SPATA31E1, SPATA9, SPIN1, SPOCD1, SPOUT1, SPRED1, SPTAN1, SPTBN4, SPTLC1, SRP14, SRSF4, ST3GAL2, ST6GAL1, ST6GALNAC4, ST6GALNAC6, ST8SIA1, ST8SIA4, STARD3NL, STARD8, STOM, STRBP, STRC, STX12, STX6, STXBP1, STXBP2, SUMF1, SUSD3, SWAP70, SWI5, SWT1, SYAP1, SYDE2, SYK, SYN1, SYNC, SYNPO2, SYT17, TACR3, TAF1, TAF12, TAF8, TANGO6, TAT, TBC1D13, TBC1D22A, TBC1D8, TBX20, TEDDM1, TELO2, TENT5D, TERB1, TERF2, TESC, TEX11, TFEB, TFRC, TGFBR3L, THAP11, THAP5, THBS1, TIMM44, TINAGL1, TK2, TMCO5A, TMED3, TMED6, TMEM156, TMEM170B, TMEM179, TMEM200B, TMEM208, TMEM234, TMEM248, TMEM260, TMEM39B, TMEM54, TMEM62, TMX1, TNS3, TOGARAM1, TOMM6, TOR1A, TOR1B, TOR2A, TPPP3, TPR, TPRX2, TRADD, TRAPPC5, TREM1, TREM2, TREML1, TREML2, TREML4, TRIM50, TRIM62, TRIM74, TRIM9, TRMT1L, TRMU, TRNAU1AP, TRPC4AP, TRUB2, TSEN15, TSHZ2, TSLIG1, TSLIG3B, TSNAXIP1, TSPAN7, TSPO2, TSSK3, TTC16, TTC39B, TTLL11, TUT7, TXLNA, TXNL4B, TYK2, TYW1, U2SURP, UBE2D3, UBL5, UBXN4, UNC5C, UNC5CL, UPP1, UQCC1, URM1, USP20, USP25, USP49, UTP4, VAC14, VAV2, VCPKMT, VN1R2, VN1R4, VPS41, VPS4A, VPS8, VSIG4, WDR38, WDR70, WDTC1, WIF1, WIPF1, WNK2, WWOX, WWP2, XAB2, XIRP2, XPR1, XRCC6, XXYLT1, YARS1, YEATS2, YIPF6, YTHDF2, ZBTB26, ZBTB34, ZBTB43, ZBTB6, ZBTB8A, ZBTB8B, ZC3H12B, ZCCHC17, ZDHHC1, ZDHHC12, ZER1, ZFAND3, ZFHX3, ZFP90, ZGLP1, ZKSCAN2, ZMYM2, ZMYM3, ZNF100, ZNF121, ZNF135, ZNF160, ZNF177, ZNF19, ZNF23, ZNF253, ZNF266, ZNF28, ZNF317, ZNF320, ZNF347, ZNF362, ZNF414, ZNF415, ZNF426, ZNF429, ZNF43, ZNF430, ZNF431, ZNF468, ZNF483, ZNF484, ZNF486, ZNF493, ZNF525, ZNF558, ZNF559, ZNF559-ZNF177, ZNF560, ZNF561, ZNF562, ZNF600, ZNF610, ZNF611, ZNF626, ZNF648, ZNF66, ZNF665, ZNF675, ZNF677, ZNF682, ZNF699, ZNF701, ZNF708, ZNF714, ZNF737, ZNF738, ZNF765, ZNF79, ZNF808, ZNF816, ZNF821, ZNF83, ZNF845, ZNF846, ZNF85, ZNF90, ZNF93, ZSCAN20
Column: 41419_2022_4627_MOESM8_ESM.xlsx-S-table4-down_FaDu_DDP_vs_FaDu-gene_name
Caption: devised to yield products across junctions of 4 detected circular DNA structures (Supplementary Table **11**)  Supplementary Table 1-11

Paper: PMC8863882 (part 1 of 3)
